Paper: PMC4110790
Gene lists read by software from the paper's tables and supplementary files (Rummagene). Names were converted to human gene symbols, whatever the organism studied; row order is not kept.

Column: mmc1.pdf-0-Gene_name; mmc2.pdf-11-Gene_name
Caption: Document S1. Figures S1–S3 and Tables S1–S4
Genes (11): CXCL11, IFIT1, MX1, OCLN, IFNL1, CXCL10, IRF9, CD81, GAPDH, ISG15, CLDN1

Column: mmc1.pdf-1-Symbol; mmc2.pdf-12-Symbol
Caption: Document S1. Figures S1–S3 and Tables S1–S4
Genes (46): IFNG, IFNA14, IFI35, IFNGR2, IL10RB, IFNA8, IFNAR1, IFI30, EBI3, IFNA6, IFNGR1, CSF3R, IL12B, IL11RA, IFRD1, IFIH1, ADAR, F3, IFNW1, CRLF2, IFI27, CXCL10, IL10RA, CNTFR, IFITM2, IFNA7, IFNA21, CSF2RA, IFNA4, IFNA1, IFITM1, IFIT3, IFNB1, IFNE, IFIT1, IFI16, IFNA5, IFIT2, IFNK, IFNA2, IFI44L, IFRD2, IFI6, IFNA16, IFNAR2, IFI44

Column: mmc1.pdf-2-IL13RA1; mmc2.pdf-13-IL13RA1
Caption: Document S1. Figures S1–S3 and Tables S1–S4
Genes (42): IL20RB, IL22RA2, LEPR, PYHIN1, MX1, ISG15, IRF3, IRF2BP1, IFNL2, TTN, IFNL1, IRF6, HPRT1, IL9R, IL6R, IL21R, IFNLR1, IL3RA, IRF8, B2M, IL6, OAS1, IRF5, ACTB, IL5RA, IRF7, IL20RA, IL7R, RPLP0, IL15, IRGM, IL31RA, IL2RB, IRF1, GAPDH, SP110, IL2RG, PSME1, MPL, IRF4, IRF2, IL4R

Column: mmc1.pdf-3-Symbol; mmc2.pdf-14-Symbol
Caption: Document S1. Figures S1–S3 and Tables S1–S4
Genes (47): IFI6, IFNAR1, IFNA5, EBI3, IFI16, IFNE, CRLF2, IFNA14, CXCL10, IFNA8, IFI30, IFIH1, IFNB1, IFNK, ADAR, IFNA1, IFNGR2, IFRD2, IFRD1, IFNG, IFIT2, IL10RB, IFNA16, IFNA4, IL13RA1, CSF3R, IFITM2, IFNA21, IFNA2, IFNGR1, IFIT1, IFI44, IFIT3, F3, IFI27, IFNA6, CNTFR, IFI44L, IFNW1, IFNA7, IL11RA, IFITM1, IFNAR2, CSF2RA, IL10RA, IFI35, IL12B

Column: mmc1.pdf-4-IL15; mmc2.pdf-15-IL15
Caption: Document S1. Figures S1–S3 and Tables S1–S4
Genes (41): TTN, B2M, ISG15, IL2RB, IL7R, IRF3, IL31RA, PSME1, IL22RA2, IL20RB, IFNL2, IL6R, IL9R, RPLP0, PYHIN1, IRF6, MX1, IRF8, IL5RA, IL6, IRF4, LEPR, IL3RA, IRF7, IFNLR1, ACTB, OAS1, IRF1, HPRT1, IFNL1, IL2RG, MPL, IRGM, IRF2, GAPDH, IRF2BP1, IRF5, IL4R, IL20RA, IL21R, SP110
